Paper: PMC6510172
Source: Rummagene, which extracts columns of genes from supplementary tables. Genes are given as human symbols even where the study used another organism, and not in the table's order.

Column: Table_1.DOCX-0-Gene
Caption: GAPDH gene was selected as an internal control. All primer sequences are listed in **Supplementary Table S1**  Primer sequences of mRNAs and lncRNAs selected for validation by RT-qPCR  Click here for additional data file
Genes (11): ASPN, CA3, CACNB2, DRD4, FGF12, GAPDH, RBP4, RGR, ROM1, RPGR, SFRP2
